Source: Rummagene, which extracts columns of genes from supplementary tables. Genes are given as human symbols even where the study used another organism, and not in the table's order.

Genes (10): MYD88, ATP5F1A, MAPK3, CCNB1, NDUFA1, NDUFB9, ACADS, MAPK1, GAPDH, COX5A
Column: fvets-12-1510689.nxml-Table_2-Gene

Genes (21): ATP5F1B, COX15, ATP5F1A, NDUFV2, NDUFA12, NDUFS4, NDUFB9, NDUFV3, NDUFV1, UQCRQ, ATP5F1C, NDUFA1, ATP4A, SDHA, COX5A, UQCRFS1, ATP12A, UQCRH, NDUFA6, NDUFA10, ATP5PB
Column: fvets-12-1510689.nxml-Table_4-Gene_ID

Paper: PMC11794207
